Source: Rummagene, which extracts columns of genes from supplementary tables. Genes are given as human symbols even where the study used another organism, and not in the table's order.

Genes (5): C4A, C5, C2, C3, C6
Column: nihms634428.nxml--Module_Cluster
Caption: IL-6, IL-8, chemokines, NF-κB, acute-phase response elements and neutrophil function and phagocytosis (Fig. 4, **Table 2**)  Functional annotation, and specificity, for each module clusterC0C1C2C3C4C5C6

Paper: PMC4281021
